Gene lists read by software from the paper's tables and supplementary files (Rummagene). Names were converted to human gene symbols, whatever the organism studied; row order is not kept.

Genes (5): CD34 CLEC4C IL3RA MPO SELPLG
Column: IJD-65-217.nxml--Marker
Caption: and myelomonocytic leukemia usually mimic BPDCN. There are specific markers to differentiate these pathologies[6] [**Table 2**]  Differential diagnosis between blastic plasmacytoid dendritic cell neoplasm and cutaneous extramedullary myeloid sarcoma, myelomonocytic leukemiaCD123TLC1CLACD2AP (CD2-associate protein)TLR9, 10BDCA-2MPOCD34

Paper: PMC7292454
